Paper: PMC12050958
Source: Rummagene, which extracts columns of genes from supplementary tables. Genes are given as human symbols even where the study used another organism, and not in the table's order.

Column: BRB3-15-e70494.nxml-TABLE_1-Exposure; BRB3-15-e70494.nxml-TABLE_2-Exposure; BRB3-15-e70494.nxml-TABLE_3-Exposure
Genes (5): NDNF, CNTF, BDNF, NGF, GDNF

Column: BRB3-15-e70494-s003.docx-2-exposure
Genes (7): NTF3, NDNF, GDNF, CNTF, NTF4, NGF, BDNF
